Paper: PMC4837578
Source: Rummagene, which extracts columns of genes from supplementary tables. Genes are given as human symbols even where the study used another organism, and not in the table's order.

Column: AN20758251-28-111.nxml--Gene
Genes (5): CRP SAA1 CCL2 CCR2 CX3CR1
